Paper: PMC12891214
Source: Rummagene, which extracts columns of genes from supplementary tables. Genes are given as human symbols even where the study used another organism, and not in the table's order.

Column: fphar-16-1746918.nxml-TABLE_2-Formula
Genes (6): ATP5PF, F2, F3, F5, F7, F8
